Paper: PMC4671495
Source: Rummagene, which extracts columns of genes from supplementary tables. Genes are given as human symbols even where the study used another organism, and not in the table's order.

Column: v1.xml-Table_1-Gene_symbol
Genes (29): HAMP, CXCL10, TIMP1, TFPI2, IL1B, CXCL1, CALCB, ALDH3A1, CCL2, CCL20, NOS2, IL1R2, JUNB, ACTA1, CX3CL1, CXCL2, MT1A, PGLYRP1, RND1, SOD2, PTGS2, SELP, LCN2, NFIL3, EGR1, CYP1A1, CCL7, IL6, S100A8

Column: v1.xml-Table_2-Gene_symbol
Genes (28): IDH2, CAP1, RPL13A, TPPP3, EXT2, FHL1, NFE2L1, NDUFB8, TAP1, GPX1, PBXIP1, SLC7A10, PPP1CA, EIF5A, MX2, MEGF6, EEF1A1, NR1D1, PYGB, MGST3, FGFBP1, MAPK3, MX1, CDC42EP1, NAAA, POLA2, TMT1A, TAGLN2

Column: v1.xml-Table_3-Gene_symbol
Genes (29): ACTN4, MAPK3, EIF5A, BCL2L1, GDI1, SFTPD, CAPNS1, NFE2L1, ADAMTS9, MCAM, CAV1, EEF1A1, SV2B, TSPAN4, CTNNB1, TPM4, SPINT1, CAP1, NPM1, FKBP5, ACTB, CDC42EP1, TMT1A, KLF9, AKT1, TAGLN2, TIMP2, MRC1, MSN

Column: v1.xml-Table_4-Gene_symbol
Genes (29): ADORA2A, NOS2, MAP2K6, HPGD, BPIFA1, NEDD9, BMP4, RAB11B, LRRN1, JCHAIN, MYCN, IGF1R, PHLDA1, PPP1R3C, LRRN3, FLRT3, TRERF1, CCL19, G0S2, FMO1, S100A8, GCHFR, RIPPLY3, SIGIRR, GIMAP4, EGR1, IL1B, IFIT1, KCNS3
